Paper: PMC10238468
Gene lists read by software from the paper's tables and supplementary files (Rummagene). Names were converted to human gene symbols, whatever the organism studied; row order is not kept.

Column: 12276_2023_984_MOESM1_ESM.pdf-0-Unnamed_0
Caption: for all the detected genes in the study cohort are summarized in Supplementary Table **1**  Supplementary data
Genes (35): PIK3CA, PRKCI, FGF4, BRIP1, NOTCH3, ASXL1, FGF12, MAP3K13, JAK2, TERT, KLHL6, ARID1A, CASP8, TP53, ATR, KMT2D, SOX2, FGF19, BRCA2, TIPARP, PTCH1, ALK, BCL6, ROS1, PIK3C2G, CREBBP, CDKN2A, EGFR, ATM, CCND1, NOTCH1, CDKN2B, FGF3, MSH6, EP300

Column: 12276_2023_984_MOESM1_ESM.pdf-1-MYC
Caption: for all the detected genes in the study cohort are summarized in Supplementary Table **1**  Supplementary data
Genes (40): PTPRO, GRM3, KDR, NTRK3, TSC2, MSH3, LTK, PDCD1LG2, BCORL1, MERTK, TET2, FANCA, ZNF217, CARD11, GNAS, ZNF703, DOT1L, HRAS, NOTCH2, MTOR, SDHA, FANCG, ERCC4, ERBB2, SPEN, MUTYH, NFE2L2, KIT, EPHB4, TSC1, NSD3, KMT2A, KDM5A, RAD21, ERBB4, SETD2, MTAP, FGF10, PTEN, FANCC

Column: 12276_2023_984_MOESM1_ESM.pdf-2-PARP3
Caption: for all the detected genes in the study cohort are summarized in Supplementary Table **1**  Supplementary data
Genes (40): STK11, IGF1R, IRS2, DNMT3A, CBL, FLT3, CIC, ARAF, DIS3, TBX3, POLD1, RICTOR, KEL, TGFBR2, JAK3, RET, ACVR1B, FAS, NFKBIA, MAP3K1, NTRK1, AXIN1, AXL, CD274, APC, MYCN, PALB2, TNFAIP3, BRAF, NBN, PMS2, PIK3CB, KRAS, MST1R, MDM2, CDKN1B, MAP2K2, EPHB1, POLE, EMSY

Column: 12276_2023_984_MOESM1_ESM.pdf-3-BRCA1
Caption: for all the detected genes in the study cohort are summarized in Supplementary Table **1**  Supplementary data
Genes (40): HSD3B1, FBXW7, FGFR1, GID4, CHEK1, INPP4B, ATRX, CRKL, PDGFRA, MED12, FGF6, CD22, PARP1, ERBB3, CDK12, EPHA3, BRD4, BCL2L1, RNF43, LYN, CDKN1A, CSF1R, CALR, FGFR3, SGK1, PARP2, MSH2, BAP1, NKX2-1, MET, CTCF, KDM6A, RPTOR, MAF, FLT1, NF1, FLCN, CDK6, SMARCA4, RB1

Column: 12276_2023_984_MOESM1_ESM.pdf-4-PDK1
Caption: for all the detected genes in the study cohort are summarized in Supplementary Table **1**  Supplementary data
Genes (40): XPO1, MEN1, DDR1, RAC1, CDC73, HGF, FGF23, BCOR, FOXL2, IKBKE, GSK3B, BARD1, STAT3, RAD51D, FGFR2, CD79B, SNCAIP, PRDM1, PPARG, JUN, IKZF1, RAD51B, MAP2K4, RAD52, HNF1A, AR, CHEK2, MLH1, PDGFRB, KEAP1, AURKB, ABL1, PIK3C2B, PRKAR1A, CCND2, CTNNA1, MAPK1, SRC, AKT1, TEK

Column: 12276_2023_984_MOESM1_ESM.pdf-5-VEGFA
Caption: for all the detected genes in the study cohort are summarized in Supplementary Table **1**  Supplementary data
Genes (40): WT1, CUL3, CDK4, HDAC1, CSF3R, ALOX12B, CTNNB1, SMAD4, SF3B1, PBRM1, MPL, ESR1, AKT3, MAP2K1, ERG, CDH1, GATA6, JAK1, RAF1, EED, TENT5C, PIK3R1, PAX5, MITF, PDCD1, PPP2R2A, IDH2, SDHB, FANCL, BCL2L2, GNAQ, RBM10, EZH2, GABRA6, DDR2, NF2, FGFR4, MYD88, CEBPA, PTPN11

Column: 12276_2023_984_MOESM1_ESM.pdf-6-SMARCB1
Caption: for all the detected genes in the study cohort are summarized in Supplementary Table **1**  Supplementary data
Genes (27): MYCL, MRE11, ERRFI1, AKT2, ID3, CDK8, FH, SMO, CCND3, BTG1, MDM4, DAXX, SUFU, CD79A, CBFB, IDH1, MEF2B, GATA4, FGF2, CDKN2B, NPM1, EZR, AMER1, SYK, BCL2, TYRO3, NSD2

Column: 12276_2023_984_MOESM1_ESM.pdf-7-Gene
Caption: for all the detected genes in the study cohort are summarized in Supplementary Table **1**  Supplementary data
Genes (30): RAD51D, EP300, CD22, AXL, CDKN1A, MUTYH, TET2, BRD4, PRDM1, DNMT3A, JAK2, ABL1, SETD2, ATR, EZH2, FANCG, KMT2A, DOT1L, NSD2, EPHB4, HDAC1, SOX2, STAT3, CREBBP, ZNF217, ERBB3, KMT2D, NSD3, MITF, PAX5

Column: 12276_2023_Article_984.nxml--RMS_genes
Caption: regression was performed, and the regression coefficients (β) of each gene were computed (Table **2**)  Multivariate Cox regression analysis for 16 target genes selected by LASSO coefficient profiles according to relapse-free survival (RFS) and 14 chromatic remodeling-associated genesMLLSETD2EP300KMT2DBRD4CREBBPDOT1LTET2PRDM1WHSC1L1DNMT3AWHSC1HDAC1EZH2–
Genes (16): SOX2, STAT3, ERBB3, MITF, JAK2, PAX5, EPHB4, ABL1, FANCG, RAD51D, CD22, AXL, ZNF217, CDKN1A, MUTYH, ATR

Column: 12276_2023_Article_984.nxml--CRMS_genes
Genes (14): KMT2A, DOT1L, TET2, EP300, KMT2D, NSD3, DNMT3A, SETD2, NSD2, PRDM1, CREBBP, EZH2, HDAC1, BRD4
